Source: Rummagene, which extracts columns of genes from supplementary tables. Genes are given as human symbols even where the study used another organism, and not in the table's order.

Genes (1380): A2M, AARS1, AATF, ABAT, ABCB1, ABCD1, ABLIM2, ABR, ACACA, ACADL, ACAT1, ACD, ACSM3, ACTC1, ACTN1, ACTN4, ACVR1, ADAMTS13, ADAMTS18, ADCY1, ADCY2, ADCY8, ADCYAP1, ADGRE1, ADGRG6, ADM, ADORA1, ADORA2A, ADRA2B, ADRB1, ADRB3, AEBP2, AEN, AFDN, AGER, AGO3, AGT, AGTR2, AGXT2, AIMP1, AK5, AK9, AKAP13, AKIRIN1, AKT1, AKT2, ALAD, ALDH1A2, ALDH8A1, ALKBH2, ALOX12, ALOX15, ALOX15B, AMD1, AMPD3, ANAPC10, ANGPT1, ANGPT4, ANGPTL3, ANGPTL8, ANKRD1, ANKRD17, ANKRD2, ANKS1A, ANP32B, ANXA1, ANXA2, AP1B1, AP3D1, APBB1, APC, APCS, APLNR, APOA1, APOA2, APOB, APOBEC3H, APOL2, APOOL, APP, APPL1, APRT, AQP3, ARAP1, ARCN1, ARF1, ARFGEF1, ARHGAP26, ARHGDIA, ARHGEF15, ARHGEF19, ARHGEF5, ARID3A, ARL3, ARL6IP5, ARRB1, ARRB2, ASAH2, ASCL2, ASH1L, ASNS, ASPN, ATAD2B, ATE1, ATF4, ATF7IP, ATG7, ATM, ATOH7, ATP11C, ATP13A2, ATP1A1, ATP1B2, ATP1B3, ATP2A2, ATP5F1B, ATP5MF, ATP5PD, ATP6V1G3, ATP7A, AURKAIP1, AUTS2, AVP, B3GALT6, B4GALNT1, B4GALT7, BABAM1, BAG2, BAG6, BARD1, BAX, BBS4, BCAN, BCDIN3D, BCL11B, BCL2, BCL2L1, BCL3, BCL6, BDKRB2, BECN1, BECN2, BEND3, BEST3, BIRC2, BIRC7, BLM, BLOC1S4, BMF, BMP10, BMP2, BMP4, BMP7, BMP8A, BMPER, BMPR1A, BPI, BRAF, BRPF3, BRSK2, BST1, BTK, BTN3A1, BUB3, C1GALT1, C1QL4, C1QTNF12, C1QTNF2, C3, C5AR2, CAB39, CACNA1E, CACNA1G, CALCA, CALM1, CAMK2A, CAMK2D, CAPNS1, CAPRIN1, CAPZB, CARD10, CAT, CATSPER3, CAV2, CAV3, CAVIN3, CBFB, CBR1, CBX8, CCDC80, CCDC88B, CCK, CCL2, CCL24, CCL28, CCL3, CCL7, CCN3, CCNA2, CCR1, CCR3, CCR7, CCT8, CD274, CD36, CD3E, CD40, CDC25A, CDC25C, CDC42EP4, CDC50B, CDCA5, CDK1, CDK5RAP3, CDKAL1, CDKN2A, CEACAM1, CEBPD, CENPA, CENPF, CENPW, CEP120, CEP76, CERS3, CETN1, CGB1, CGRRF1, CHEK2, CHI3L1, CHL1, CHMP1A, CHMP1B, CHMP3, CHMP5, CHMP7, CHRD, CHRM2, CHRNA1, CHRNA5, CHRNA7, CHRNA9, CHRNB1, CHRNB4, CHTF18, CHUK, CIDEA, CLCF1, CLCNKB, CLDN15, CLEC16A, CLIP3, CLNK, CLNS1A, CLSPN, CNGA1, CNMD, CNOT12, CNOT3, CNOT9, CNP, CNR1, CNTN1, COG3, COL15A1, COL1A1, COL1A2, COL4A4, COL7A1, COPS8, CORO1C, CPB2, CPLX1, CPLX3, CPNE2, CPSF1, CRB2, CRBN, CREB1, CRHBP, CRKL, CRMP1, CRP, CRY2, CSF1, CSF1R, CSF2, CST2, CTC1, CTNNB1, CTPS1, CTSZ, CTTN, CTU2, CUBN, CUL3, CUX1, CWH43, CX3CR1, CXCL11, CXCL2, CXCL8, CXCR2, CYBA, CYCS, CYP19A1, CYP1A1, CYP1A2, CYP1B1, CYP26B1, CYP27B1, CYP2E1, CYP4F2, CYP8B1, DAB2, DAB2IP, DACH1, DACT1, DAG1, DAP, DAPK1, DCD, DCTN1, DDHD2, DDIT3, DDO, DDRGK1, DDX1, DDX17, DDX19A, DDX3X, DDX5, DEFA1B, DEFB114, DEFB127, DET1, DHCR24, DHRS3, DHRS4, DHX29, DHX33, DHX9, DIPK2A, DKK1, DLAT, DLG1, DLGAP5, DLL1, DLX1, DLX5, DMD, DMPK, DNAH1, DNAJA1, DNAJB1, DNAJB2, DNAJC2, DNM2, DNMBP, DNMT3A, DNMT3B, DOCK11, DOCK5, DPYSL3, DRAXIN, DRD2, DRD4, DRG1, DSP, DTNBP1, DUOX2, DUSP10, DUSP15, DUSP22, DUSP3, DVL1, DVL2, DYNC1H1, DYRK2, DYSF, E2F7, EDN1, EDN3, EDNRA, EEF1AKMT4, EFNA2, EFNA5, EGF, EGLN2, EGR1, EGR3, EHD1, EHD2, EHD3, EHMT2, EID1, EIF2B5, EIF4EBP2, ELF3, ELP1, EMP2, ENDOG, ENG, ENPP1, ENTPD5, EPB41L3, EPB41L5, EPHB3, EPN2, EPO, EPRS1, EPS15L1, ERBB2, ERBB3, ERCC2, ERCC4, ERCC6, ERCC8, ERFE, ERLIN2, ERP29, ESYT3, EXOC4, EXOSC10, EXOSC3, EXOSC6, EYA1, F11R, F5, FABP5, FABP6, FADD, FAM107A, FAN1, FANCA, FANCG, FAT4, FBH1, FBLN2, FBLN5, FBXL15, FBXO7, FCGR2B, FCN1, FDX2, FDXR, FEN1, FER, FES, FETUB, FGA, FGB, FGD5, FGF1, FGF10, FGF19, FGF2, FGFR2, FGG, FJX1, FKBP1B, FKBP4, FLNA, FLVCR1, FLVCR2, FMN2, FMR1, FNTB, FOLR2, FOXD1, FOXO1, FOXO3, FOXP1, FOXP3, FSCN1, FSHR, FUT2, FUZ, FYN, FZD10, FZD2, FZD3, G6PD, GAB1, GABARAP, GABRA2, GADD45A, GATA6, GBF1, GCDH, GCK, GCLC, GCNT1, GDF9, GDI1, GET3, GHRL, GHSR, GIP, GJA4, GJB6, GLB1, GLG1, GLRX, GNA13, GNAI2, GNAS, GNB5, GNG13, GNG5, GNL1, GNL3L, GOLPH3L, GORASP2, GPC3, GPD1, GPHRB, GPLD1, GPR15LG, GPR20, GPR37, GPR88, GPS1, GRB14, GRIK4, GRIN2D, GRIP1, GRK3, GRM8, GRN, GRP, GRXCR1, GSC, GSK3B, GSTZ1, GTF2F1, GUCA1B, GUCY1A1, GUCY1B1, GUCY2F, GYS1, H2AX, H2BC12L, H3-4, H3C10, H4C1, HACD3, HCLS1, HCRTR2, HDAC9, HEG1, HELB, HELQ, HERC1, HES1, HEXB, HEXIM1, HEY2, HEYL, HIF1A, HJV, HK2, HLA-B, HLA-DQB1, HMGB1, HMGCR, HMGCS1, HMOX1, HNRNPA1, HOMER1, HORMAD2, HOXA10, HOXA5, HOXA6, HOXC6, HPRT1, HPX, HRAS, HRG, HRH1, HS2ST1, HSD17B4, HSP90AA1, HSP90AB1, HSPA1A, HSPA5, HSPA8, HSPH1, HTR1B, HTR2A, HTR2B, HTR2C, HTR3A, HTT, IAPP, IBSP, ICMT, ID2, IFIT5, IFITM5, IFNB1, IFNG, IFNGR2, IFNW1, IFT27, IFT80, IGF2, IGFBP2, IGFBP3, IHH, IK, IL10RB, IL13, IL15, IL18, IL1A, IL1B, IL2, IL23A, IL2RA, IL36A, IL36B, IL5, IL7, ILF3, INPP5K, INS, INSIG1, INSR, IPO7, IQGAP3, IQSEC2, IRAK1, IRAK4, IRS2, IRX2, ISLR2, ITCH, ITGB1BP1, ITGB2, ITGB3, ITGB4, ITPR2, IVNS1ABP, IZUMO1R, JAK2, JAK3, JMJD8, JPH4, JSRP1, JUN, KANK2, KAT2A, KCNA1, KCNA3, KCNA5, KCNAB1, KCNC1, KCND2, KCNE2, KCNG2, KCNJ10, KCNK10, KCNMA1, KCNMB1, KCNRG, KCTD13, KCTD19, KCTD6, KDM1A, KDM4D, KDM5B, KDR, KEL, KHDC4, KIF16B, KIF19, KIF21B, KIF4A, KLF10, KLHL10, KLHL40, KLK13, KLK14, KLK7, KLK8, KLRK1, KMT2A, KPNB1, KRT6A, KRTAP13-1, LCE1C, LCE3B, LCK, LDLR, LEF1, LEP, LGALS1, LGALS9, LHX5, LILRB1, LILRB4, LIME1, LIMK1, LMF1, LMOD2, LMOD3, LMTK2, LMX1A, LOC102724971, LPAR1, LPIN1, LPL, LRFN5, LRP4, LRRC7, LRRK2, LRRN1, LRRTM1, LRTOMT, LSM1, LTA, LXN, LYN, LYPD1, LZTS1, MACF1, MAD2L2, MAFF, MAG, MAOB, MAP1B, MAP2, MAP2K1, MAP3K2, MAP3K20, MAP4K1, MAPK14, MAPK3, MAPKAPK5, MAPRE1, MBNL3, MDM2, MED1, MED12, MEF2A, MEGF10, MESD, MESP1, METAP1, METTL4, MEX3D, MFF, MIB1, MID1IP1, MIEF2, MKS1, MLIP, MLLT6, MME, MMP12, MPC1, MPDU1, MPO, MRE11, MRGPRX2, MRPL1, MRPS15, MRPS18A, MSH2, MSN, MSX2, MT-CO3, MT-CYB, MT1E, MT1X, MTM1, MTOR, MTPN, MUC15, MUSTN1, MX2, MYD88, MYF5, MYO1A, MYO9B, MYOCD, MYOD1, MZB1, NAV2, NAV3, NBN, NCF1, NCK1, NCKAP1L, NCOA1, NCOR2, NDE1, NDUFA12, NDUFB7, NDUFS3, NECTIN2, NEDD4, NEK10, NELFE, NEO1, NEXMIF, NF1, NFATC2, NFKBID, NFKBIL1, NFYA, NGFR, NHERF1, NISCH, NKX2-5, NKX2-6, NKX3-1, NLGN1, NLN, NLRP1, NME1, NME2, NMUR2, NOBOX, NOD1, NODAL, NOG, NOM1, NOS2, NOTCH1, NOX1, NOX4, NPLOC4, NPM1, NPNT, NPPA, NPRL2, NR4A3, NRBP1, NRCAM, NRP2, NRROS, NTAN1, NTRK2, NTRK3, NUB1, NUDT21, NUP133, NUP155, NUP160, NUP188, NXF3, OCSTAMP, ODF2, OPRD1, OR10J5, OR10Z1, OR13F1, OR1L8, OR52B4, OR7G1, ORC1, ORM1, OSTN, OTUD4, OXTR, P2RX1, P2RX4, P2RY1, P2RY11, P4HB, PABIR1, PABPC1, PADI2, PAG1, PAK1, PARD3, PARK7, PARN, PARP1, PARS2, PAX6, PAX7, PAX8, PAXIP1, PBX2, PCCA, PCK1, PCK2, PCLO, PCNA, PDCD4, PDCL3, PDE4D, PDE5A, PDE6B, PDGFA, PDGFB, PDGFRA, PDGFRB, PDK2, PDS5A, PEAK1, PEBP1, PELI1, PER2, PEX13, PEX14, PEX3, PFKFB2, PFKFB3, PFN2, PGA5, PGLYRP2, PGLYRP4, PGR, PHB2, PHC1, PHF1, PHF2, PHLPP1, PIGW, PIH1D2, PIK3CA, PIK3IP1, PIK3R1, PIK3R2, PIK3R5, PIM2, PIN1, PINK1, PIP4K2C, PITPNM1, PITX1, PKD1, PKD2, PKN2, PLA2G2C, PLAGL1, PLCB1, PLCB3, PLCH2, PLEK, PLEKHA1, PLEKHG4, PLK1, PLK3, PLPP3, PLPPR5, PLTP, PLXNA4, PMAIP1, PNPLA8, POFUT1, POLD1, POLE2, POLL, POLR1C, POLR2D, POLR2F, POLR2H, POLR3A, POMT1, POR, POSTN, POU4F2, PPARA, PPARGC1A, PPM1A, PPP1R3C, PPP1R42, PPP2R5D, PPP3CB, PPP3CC, PPP3R1, PPP4R3B, PPP4R4, PRDM9, PRDX3, PRDX6, PRELP, PRKAA1, PRKACA, PRKAG2, PRKCH, PRKD2, PRMT5, PRNP, PROX1, PRPF19, PRRC1, PRTFDC1, PSAT1, PSIP1, PSKH1, PSMA1, PSMA3, PSMA4, PSMB2, PSMB8, PSMB9, PSMC1, PSMC3IP, PSMC6, PSMD11, PSMD12, PSME1, PSME4, PSMF1, PTCH1, PTEN, PTGS2, PTH, PTH1R, PTK2B, PTK7, PTPN11, PTPN2, PTPRC, PTPRS, PTTG2, PTX3, PYDC2, RAB11A, RAB1B, RAB33B, RAB36, RAB39A, RAB3IP, RAC2, RAC3, RACK1, RAD51, RAD54B, RAET1E, RANGAP1, RAP1GAP2, RAPGEF3, RARA, RARB, RASAL1, RB1CC1, RBL2, RBM11, RBM19, RBM4, RBP4, RCSD1, RELA, RELB, RER1, RFC1, RFLNB, RGCC, RGS4, RHOA, RHOC, RICTOR, RIF1, RING1, RIPK3, RIT2, RNASE13, RNF139, RNF186, RNF6, RNMT, RNPS1, RORC, RPE65, RPL29, RPL4, RPLP1, RPS15, RPS28, RPS3, RPS4X, RPS4Y2, RPS6KB1, RPSA, RRP1B, RUFY3, RUNX1, RUVBL2, RXFP2, RXRA, RYK, RYR2, RYR3, S100A14, SASH3, SCAP, SCFD1, SCGN, SCN10A, SCN11A, SCP2, SCYL2, SDF2, SDK2, SEC16A, SEC23A, SEC61B, SELENOS, SEMA3F, SERINC2, SERPINE2, SFPQ, SFRP4, SFXN1, SFXN3, SGK1, SH3D19, SH3PXD2B, SHANK3, SHC1, SHMT1, SHOX2, SHPRH, SHTN1, SIK1, SIN3A, SIPA1L1, SIRPA, SIRT1, SIRT2, SIX1, SIX2, SIX4, SLC12A3, SLC12A9, SLC15A4, SLC25A2, SLC25A23, SLC25A32, SLC25A4, SLC25A5, SLC26A3, SLC26A5, SLC26A6, SLC27A1, SLC29A1, SLC2A14, SLC35E2B, SLC38A7, SLC38A9, SLC39A8, SLC45A3, SLC4A5, SLC5A7, SLC6A3, SLC7A8, SLC8A1, SLC9A1, SLF1, SLITRK1, SLITRK4, SLPI, SLX4, SMAD1, SMAD4, SMAD5, SMAD7, SMARCA5, SMCR8, SMPD3, SMPDL3A, SMYD3, SNAI2, SNAP23, SNAP25, SNAPC1, SNAPIN, SNCA, SNX16, SNX4, SOCS4, SOD1, SOD2, SOX11, SOX8, SP100, SPAAR, SPAG16, SPAST, SPINK2, SPO11, SPOCK3, SPRED2, SPTBN1, SRC, SREBF2, SRI, SRSF6, SSX2IP, ST8SIA2, STAG2, STAM, STAP2, STARD10, STAT1, STAT6, STAU1, STIM1, STK36, STK4, STX19, STX1A, STX3, STX5, STXBP1, STXBP5, SUCNR1, SUFU, SULF1, SULT1B1, SUPT5H, SUPT7L, SYF2, SYK, SYNJ1, SYNPO, SYT11, SYT2, SYT4, TACR2, TACSTD2, TAMM41, TAOK1, TBC1D20, TBK1, TBL2, TBX1, TBX19, TBX6, TBXA2R, TBXAS1, TCF21, TCIM, TERT, TFAP2B, TFR2, TGFB1, TGFB3, TGFBR1, THBS1, THEM4, THEM5, THOC1, THY1, TICAM1, TIGAR, TIMM44, TIPE3, TIRAP, TLR3, TM7SF2, TMED2, TMEM102, TMEM127, TMEM64, TMOD2, TNC, TNF, TNFRSF11A, TNFRSF12A, TNFRSF1A, TNFRSF4, TNFSF10, TNFSF4, TNNT2, TNR, TNS1, TOLLIP, TOMM20L, TOR1AIP1, TOR2A, TP53, TP63, TPM1, TPRN, TRAF2, TRAF4, TRAF6, TREM1, TREX1, TRIM15, TRIM21, TRIM46, TRIM62, TRIP13, TRIT1, TRPC4AP, TRPC6, TRPM2, TRPM4, TRPV4, TSC1, TSC22D3, TSKU, TSPAN8, TTBK1, TTBK2, TTC7A, TUBGCP5, TWF1, TWIST1, TYMP, TYRO3, TYRP1, UBASH3B, UBC, UBE2Q1, UBE2U, UBXN8, UCMA, UCN, UCN3, UGT1A1, UHMK1, UHRF2, UIMC1, ULK3, UNC13A, UPF3B, UQCRH, URM1, USP17L24, USP19, USP27X, USP33, USP44, VAPA, VAV3, VCAM1, VDR, VEGFA, VEGFC, VEGFD, VEPH1, VLDLR, VPS25, VPS37C, VTN, WAC, WASHC4, WBP4, WDPCP, WDR36, WHAMM, WLS, WNK1, WNK3, WNT1, WNT10A, WNT11, WNT2, WNT5A, WNT7A, WNT7B, WNT8A, WNT8B, XBP1, XCL1, XRCC6, XRN1, YY1, ZBTB16, ZBTB7A, ZBTB7B, ZC3H12A, ZDHHC23, ZDHHC8, ZEB2, ZNF207, ZNF268, ZNF335, ZNF365, ZNF683, ZRSR2
Column: bt-30-1-98-supple2.xlsx-GO_BP-Unnamed_75

Genes (1361): A1CF, AACS, ABCA2, ABCB4, ABCG5, ABL1, ABR, ACACA, ACACB, ACKR3, ACO1, ACP6, ACSL1, ACSL5, ACSM4, ACTA1, ACTL6A, ACTN2, ACTR10, ACVR2B, ADAMTS5, ADCY3, ADCY6, ADCY7, ADGRB3, ADGRD2, ADIPOQ, ADM, ADORA1, ADORA2A, ADRA1A, ADRA2C, ADRB2, ADSL, AGAP2, AGAP3, AGL, AGO4, AGRN, AGRP, AGT, AHCY, AHCYL1, AHR, AJUBA, AKAP13, AKIRIN1, AKR1B1, AKR1C3, AKT1, AKT2, ALAD, ALDH8A1, ALKBH8, ALOX15, ALOX15B, ALX1, AMH, AMN, AMOTL2, ANK3, ANO1, ANO3, ANO6, ANP32B, ANP32D, ANXA1, ANXA2, AP2B1, AP3B1, AP3S1, APOA1, APOA2, APOB, APOBEC2, APOE, APPL1, ARAP1, ARF3, ARF6, ARFGEF2, ARG1, ARRB1, ARV1, ASNS, ASPN, ATF2, ATF4, ATM, ATP1A2, ATP1B3, ATP2A2, ATP5IF1, ATP6AP1, ATP6V0D2, ATP6V1D, ATP6V1G1, ATP6V1H, ATP8A2, ATR, ATRX, AURKA, AURKB, AVPR1A, AZIN2, AZU1, B3GNT2, BABAM1, BAD, BAG6, BAMBI, BAX, BBC3, BBS5, BBS7, BCL2, BCL3, BCR, BEX3, BIN1, BLM, BLOC1S2, BMAL1, BMERB1, BMF, BMP2, BMP4, BMP5, BMP8A, BMP8B, BMPR1A, BMPR2, BPTF, BRCA2, BRD4, BRINP1, BSG, BSN, BST2, BTK, BTN2A1, BUD23, C1QTNF1, C1QTNF4, C3, C4A, CACNA1F, CACNA1I, CACNA2D1, CACYBP, CALHM1, CALM1, CALR, CAMK1D, CAMSAP3, CANT1, CAPNS2, CAPRIN2, CARD16, CARD8, CARMIL2, CASQ2, CASS4, CAT, CAV1, CBFB, CBR4, CC2D2A, CCDC13, CCDC42, CCDC88A, CCL25, CCL3, CCL4, CCL5, CCL8, CCN1, CCN2, CCNB1, CCND1, CCNK, CCNL2, CCNY, CCR2, CCR4, CCR5, CCT7, CD2, CD300A, CD300LF, CD34, CD47, CDC25B, CDC26, CDC73, CDK5R1, CDK5RAP3, CDON, CEACAM3, CEBPE, CELF1, CEP192, CEP250, CEP290, CERS1, CES2, CETN2, CFAP43, CFAP54, CFAP69, CFI, CFLAR, CFTR, CGB1, CGB2, CGREF1, CHD5, CHD7, CHEK2, CHGA, CHMP3, CHMP4B, CHMP4C, CHP2, CHRM2, CHRNA4, CHRNA7, CHRNB2, CHRND, CHST15, CHST7, CIB1, CLDN1, CLDN3, CLIC1, CLNS1A, CMA1, CNBP, CNN1, CNOT10, CNOT3, CNOT4, CNOT6L, CNOT7, CNOT8, CNR1, CNR2, CNTF, CNTN4, CNTNAP2, COCH, COL1A1, COL20A1, COL2A1, COL6A1, COL8A1, COMP, CORO1C, COX18, CPEB2, CPEB3, CPLX1, CPLX2, CPN1, CPS1, CPSF6, CPT1A, CPTP, CR1, CRABP2, CRADD, CRH, CRHR1, CRK, CRKL, CRY2, CRYBA1, CRYM, CRYZL2P-SEC16B, CSF1, CSF1R, CSF3, CSF3R, CSK, CST11, CST3, CSTF2, CTDP1, CTNNB1, CTNND1, CTSS, CUBN, CUL3, CUX1, CUX2, CX3CR1, CXCL3, CXCL5, CYB5R3, CYBA, CYGB, CYP1A1, CYP1B1, CYP2E1, CYP2F1, CYP4F8, CYTL1, DAB2, DAB2IP, DAG1, DAGLA, DAPK1, DAZ3, DCLK1, DCN, DCSTAMP, DDB1, DDHD2, DDO, DDX17, DDX20, DDX3X, DDX5, DEFB105A, DEFB118, DEFB132, DENND4B, DENND6A, DHCR24, DHRS11, DHTKD1, DHX30, DHX36, DKC1, DLC1, DLG5, DLX1, DLX2, DMPK, DMRTA2, DMRTC2, DNAJA1, DNAJB14, DNMT3B, DNTT, DPP6, DPYD, DPYSL2, DPYSL3, DRAP1, DRD2, DRD3, DRD4, DRGX, DSTYK, DTX1, DUOX2, DUSP1, DVL2, DVL3, DYNC1I2, EAF1, ECD, ECE1, EDN1, EDN3, EDNRB, EEF2, EFNA1, EFNA4, EFNA5, EGFR, EHD2, EHD3, EIF2AK2, EIF2AK3, EIF2AK4, EIF3E, EIF4G1, ELFN1, EMC10, EMC6, EMP1, ENTPD5, EP300, EPHA4, EPM2AIP1, EPO, EPS8, ERBB3, ERCC2, ERCC4, ERCC8, EREG, ERN2, ERO1A, ESR1, ESRRB, ETS1, EVI5, EVL, EXOC4, EXOSC3, EXOSC4, EZH1, F8, FAAH, FABP7, FADD, FAF1, FAM20C, FANCD2, FBLN1, FBXL15, FBXL20, FBXO31, FBXO7, FBXW11, FBXW5, FCN1, FCN3, FECH, FER, FERMT2, FES, FFAR4, FGB, FGF10, FGF13, FGF2, FGF4, FGF7, FGF8, FGF9, FGFR1, FGFR3, FGR, FLCN, FLNA, FLOT2, FMR1, FOXA1, FOXA2, FOXC1, FOXG1, FOXJ1, FOXO3, FOXP3, FOXS1, FRZB, FUNDC1, FUT3, FZD10, FZD4, FZD5, FZD9, GAB1, GAD1, GAK, GALNT11, GALR1, GAPT, GAS6, GATA3, GATA4, GATA5, GCDH, GCGR, GCK, GCLC, GCM1, GDF7, GDF9, GEMIN2, GET3, GGA1, GGNBP2, GH1, GHRL, GID8, GIGYF2, GIPR, GIT1, GJA5, GLA, GLB1, GLG1, GLI3, GLUL, GNA12, GNA13, GNAI1, GNB3, GOT1, GPAT2, GPD1, GPD1L, GPER1, GPNMB, GPR183, GPR27, GPR35, GPRC5B, GPX1, GREB1L, GREM1, GRHL2, GRIK2, GRIK5, GRIN1, GSDME, GSG1L, GSK3B, GSN, GSTM2, GTF2H5, GUCA1A, GUCA1C, GUCY2F, GUK1, GYG1, GYG2, GYS2, H2BC5, H3C2, H4C4, H4C9, HACL1, HAMP, HAS2, HBEGF, HBP1, HCLS1, HCN1, HDAC1, HDAC4, HEG1, HES1, HEXB, HFE, HIF1A, HINFP, HIPK2, HK3, HLA-C, HLA-DQB2, HMGB1, HMGCS2, HNF1B, HNRNPA2B1, HOXA11, HOXA7, HOXC8, HP1BP3, HPCA, HRG, HRH1, HS3ST5, HSBP1, HSF1, HSP90AA1, HSP90AB1, HSPA1A, HSPA1B, HSPA5, HSPA8, HSPB1, HTR2A, HTR7, HYAL2, ICA1L, ICAM1, ID1, ID2, IFT172, IFT20, IFT38, IFT57, IGBP1, IGF1, IGFBP2, IGFBP4, IGFBP5, IHH, IL10, IL12A, IL12B, IL18, IL1B, IL2, IL21, IL23A, IL24, IL26, IL37, IL4, IL6, IL6ST, IL7R, INCENP, ING4, INPP5J, INPP5K, INS, INSR, IPMK, IRAG2, IRAK1, IRAK2, IRAK3, IRF4, IRF8, ITCH, ITGA3, ITGB5, ITGB7, ITGB8, ITPKA, ITPR3, JDP2, JMY, KANK2, KARS1, KAT2B, KCNA4, KCNC1, KCNC2, KCND3, KCNMB1, KCTD11, KCTD7, KDM1B, KEL, KIF11, KIF14, KLF15, KLF4, KLHL24, KLK12, KLK5, KMO, KMT2E, LAMP1, LAMP2, LAMP3, LAMTOR5, LARS1, LCE1D, LCE3C, LCN1, LCP2, LEF1, LEP, LGALS1, LGALS9, LHFPL4, LILRA5, LIMD1, LIMK1, LINGO2, LMBRD1, LMCD1, LOXL3, LPAR3, LPAR4, LPO, LRAT, LRG1, LRGUK, LRIG2, LRP1, LRP4, LRP6, LRP8, LRRC32, LRRC38, LRRC8A, LRRFIP1, LRRTM1, LRRTM2, LRRTM3, LTA, LYN, LYST, LYVE1, MACROH2A1, MAGEF1, MAIP1, MAK, MALRD1, MAN1B1, MAN2A2, MAP2, MAP3K20, MAP3K7, MAPK1, MAPK8IP2, MAPKAPK5, MAPRE1, MAPRE2, MAPT, MARK1, MASP2, MAST1, MAVS, MB, MBOAT1, MCHR1, MCM8, MCU, MDK, ME1, MED1, MED12, MEF2C, MEGF10, MEI1, MEIS1, METRNL, METTL1, MEX3C, MFN1, MFN2, MIER1, MIMS2, MIXL1, MKKS, MLPH, MLXIPL, MLYCD, MME, MMP14, MORF4L1, MOV10, MPHOSPH8, MPL, MPV17, MRAP2, MRE11, MRPL44, MRPL58, MRPS10, MRPS11, MSH6, MSRB2, MSX1, MT-CYB, MT-ND4, MT1F, MT3, MTHFD1L, MTHFR, MTHFS, MTOR, MUC20, MUL1, MYC, MYDGF, MYF6, MYMK, MYO1C, MYO6, MYOC, MYOD1, MYOZ1, MYRF, NALF1, NAPB, NCAPD3, NCAPG2, NCBP1, NCBP2, NCK2, NCOR1, NDFIP2, NDUFB11, NDUFB8, NDUFV1, NEB, NEDD4L, NEK2, NES, NF1, NFAM1, NFASC, NFE2L1, NFE2L2, NFKBIA, NFYB, NIM1K, NIPA1, NIPBL, NLGN2, NLGN3, NLRC3, NLRP3, NLRP6, NME2, NMU, NMUR2, NODAL, NOG, NOS1, NOS3, NOTCH1, NOTCH2, NOTCH4, NOX4, NOXRED1, NPHS1, NPRL2, NR1H4, NR4A3, NR5A2, NR6A1, NRBF2, NRG1, NRL, NRP1, NSMAF, NSUN4, NSUN6, NT5M, NTRK2, NTRK3, NTSR1, NUDT1, NUDT21, NUP155, NUP214, NUP35, NUP54, NUP88, NUP93, NUPR1, NUSAP1, NXF1, NXF2, NXT1, OGT, OLFM2, OPN1LW, OPRK1, OR1L8, OR1M1, OR1N2, OR52I2, OR56A5, OR5T2, OR6K6, ORM1, ORM2, OS9, OTUD4, OXA1L, P2RX1, P2RX2, P2RX4, P2RX7, P4HB, PAFAH1B1, PAK1, PALM, PAM, PANX3, PAQR3, PARD3B, PARP4, PASK, PAWR, PCCB, PCSK9, PDCD10, PDCD4, PDE2A, PDE7A, PDGFA, PDGFB, PDGFRA, PDGFRB, PDIA4, PDK4, PEA15, PEBP1, PECAM1, PEG10, PFKFB1, PFKFB4, PFKM, PFN1, PGC, PGF, PGLYRP2, PGLYRP3, PHYH, PI4K2B, PIAS4, PIBF1, PIDD1, PIGZ, PIK3CA, PIK3CB, PIK3R1, PIK3R2, PINK1, PITX2, PKD1, PKD2, PKP2, PLA2G4C, PLA2G4E, PLA2G6, PLAAT5, PLBD1, PLCB1, PLCG1, PLEKHA2, PLK1, PLK2, PLK3, PLK5, PLPP4, PLXNA2, PLXNA4, PMAIP1, PML, PNLIP, PNP, PNPT1, POGLUT1, POLD1, POLG, POLH, POLM, POLR2A, POLR2G, POLR2I, POLR3B, POP1, POPDC2, POU5F1, PPARD, PPARGC1A, PPIA, PPIP5K1, PPM1A, PPP1R13B, PPP1R13L, PPP1R7, PPP2R5E, PPP3CB, PPP3R1, PPP6R1, PRAG1, PRDX1, PRELID1, PREX1, PRF1, PRKAA2, PRKAB1, PRKAR1A, PRKCA, PRKCI, PRKD2, PRMT5, PRNP, PROC, PROX1, PRPS1L1, PRRT2, PRTN3, PSAP, PSMA2, PSMA4, PSMA5, PSMA8, PSMB10, PSMB3, PSMB9, PSMC2, PSMD1, PSMD10, PSMD12, PSMD13, PSMD6, PSME2, PTAFR, PTCD3, PTCH2, PTEN, PTGDR2, PTGS2, PTK7, PTN, PTPN2, PTPN22, PTPN23, PTPN6, PTPRF, PTPRZ1, PTTG2, PYCARD, PYCR1, PYGO1, PYY, QRFP, RAB11A, RAB14, RAB27A, RAB29, RAB34, RAB35, RAB3GAP1, RAB6C, RACK1, RAD17, RAD54B, RAET1G, RAG1, RAI1, RAP1A, RARA, RARB, RARG, RASD2, RBCK1, RBM20, RBM8A, RBP4, RBSN, RC3H2, RDH10, RDX, REG3G, RERE, REST, RET, RETN, RFC2, RFLNB, RGCC, RGN, RGS14, RHOA, RHOB, RHOT2, RICTOR, RIT2, RMI1, RMI2, RNASEK, RNF168, RNF20, RNPS1, ROBO2, ROCK1, ROM1, RORA, RP2, RPA4, RPL10L, RPL26, RPL31, RPL5, RPLP2, RPP25, RPS15A, RPS29, RPS4Y1, RPS6KB1, RRAD, RRM2B, RYK, S100A11, S1PR1, SAFB2, SASH3, SAV1, SBSPON, SCIN, SCN5A, SCRIB, SCT, SDC2, SDF4, SDHAF3, SDR16C5, SEC22B, SEMA3F, SEMA7A, SENP6, SERPINA3, SERPINF2, SERPING1, SESN1, SETD5, SFPQ, SFRP1, SGPP1, SH3BP1, SH3GL2, SHARPIN, SHH, SHLD1, SHMT2, SHTN1, SIPA1L3, SIRPA, SIRT1, SIRT3, SIX4, SLC12A4, SLC12A9, SLC17A7, SLC18A2, SLC1A1, SLC22A12, SLC22A5, SLC25A18, SLC25A28, SLC25A6, SLC2A5, SLC30A10, SLC31A1, SLC35A3, SLC35B2, SLC48A1, SLC4A11, SLC5A5, SLC5A8, SLC6A1, SLC6A4, SLC9A2, SLC9B1, SLIT2, SLIT3, SLITRK6, SMAD3, SMAD5, SMC2, SMC6, SMCR8, SMG6, SMOC2, SMURF1, SMYD3, SNAI1, SNAPC2, SNCA, SNTA1, SNX25, SNX6, SOD1, SOD2, SORT1, SOX21, SOX8, SOX9, SPACA5B, SPACA7, SPAG4, SPART, SPDL1, SPEM3, SPHK2, SPI1, SPIDR, SPTBN1, SRC, SRD5A1, SRF, SRPK1, SRR, SRSF12, SRSF7, SSBP3, SSX2IP, STAC3, STARD4, STARD9, STAT3, STAT5B, STAU1, STC1, STK25, STK40, STMN1, STX1A, STX2, STX3, STX4, STXBP3, STXBP6, SUDS3, SUMO2, SUPT6H, SYK, SYNE1, SYT11, SYT2, SYT4, SYT7, TAB1, TACR3, TAF1, TAF9, TAFA4, TAGAP, TAMALIN, TANC1, TARDBP, TBC1D32, TBR1, TBX1, TBX20, TBX21, TBX3, TBXA2R, TBXT, TEK, TERF2IP, TESC, TEX15, TFAP2B, TFIP11, TGFA, TGFB1, TGFB1I1, TGFB2, TGFBR3, THBS1, THEM5, THOC5, TIAM1, TIMP1, TIRAP, TLR3, TLR4, TLR7, TM7SF2, TMEM102, TMEM119, TMEM167A, TMEM38B, TMTC3, TNC, TNF, TNFRSF14, TNFRSF21, TNFSF11, TNFSF15, TNFSF4, TNKS2, TNNI3K, TOR1A, TP53BP2, TP53INP2, TP63, TPCN2, TPM1, TRAF3IP2, TRAF6, TRAIP, TRAK1, TRAPPC9, TREM2, TRH, TRIAP1, TRIB2, TRIB3, TRIM25, TRIM27, TRIM37, TRIM50, TRIOBP, TRIP12, TRIP6, TRMT10C, TRMT1L, TRPC5, TSC1, TSC22D2, TSPO, TSPYL6, TSSK4, TTC39B, TUBA3D, TUBB, TUT4, TWF2, TWIST1, TYROBP, TYSND1, TYW3, UBASH3B, UBE2A, UBE2C, UBE2E2, UBIAD1, UBL5, UGT1A1, UGT2B28, UMOD, UMPS, UNC13C, UNC45B, UNC5D, USF1, USP14, USP17L2, USP18, USP33, USP43, UTP25, VAMP2, VAMP3, VASH1, VAV1, VCP, VCX, VEGFA, VEGFC, VPS25, VPS29, VPS39, VPS9D1, VWA2, WAS, WASHC2C, WDPCP, WDR33, WDR5, WDTC1, WFS1, WIF1, WNT1, WNT10A, WNT3A, WNT5A, WNT9B, WRN, WRNIP1, WT1, WWTR1, XCL1, XRCC5, YAP1, YTHDF1, YWHAH, ZBTB46, ZBTB7A, ZC3H12A, ZDHHC4, ZEB1, ZNF318, ZNF385A, ZNF580, ZNF639, ZNF675, ZNFX1, ZSWIM8
Column: bt-30-1-98-supple2.xlsx-GO_BP-Unnamed_76

Genes (1344): A3GALT2, AAAS, AACS, AARS2, ABAT, ABCD2, ABCG8, ABHD17A, ABHD17C, ABR, ACACB, ACADVL, ACER2, ACOT12, ACOX1, ACSL3, ACSM1, ACSM2B, ACTC1, ACTG1, ACTN2, ACVRL1, ADAM15, ADARB1, ADCY2, ADCY7, ADCYAP1R1, ADD1, ADGRB1, ADGRV1, ADH1A, ADIPOQ, ADIPOR1, ADM, ADNP2, ADORA2A, ADORA2B, ADPRH, ADRA1A, ADRA2C, ADRB2, AFF2, AFP, AGAP1, AGER, AGMO, AGPS, AGR2, AGRP, AGXT2, AHNAK2, AIF1, AK8, AKR1C3, AKT1, AKT2, AKTIP, ALAD, ALAS1, ALAS2, ALB, ALDH4A1, ALDOA, ALKAL2, ALOXE3, AMHR2, AMIGO2, AMPD1, ANAPC15, ANAPC16, ANGPT4, ANKRD1, ANKRD27, ANO2, ANXA1, AP2A1, AP2M1, APLNR, APOA5, APOBEC2, APOBEC3C, APOC1, APOE, AR, ARAP1, ARB2A, ARF4, ARFGAP2, ARFGEF1, ARG1, ARHGEF2, ARIH1, ARL2, ARL6IP5, ARRB2, ARRDC3, ASF1A, ASPM, ASZ1, ATCAY, ATF3, ATG7, ATM, ATP1A1, ATP1B1, ATP2A2, ATP2B4, ATP5IF1, ATP6V0E2, ATP6V1C2, ATP6V1G3, ATR, AURKA, AURKC, AVPR2, AZIN2, AZU1, B3GALNT1, B3GNT6, B4GALT6, B4GALT7, BAD, BAG6, BAIAP3, BAMBI, BANP, BAP1, BARHL2, BAX, BBS2, BBS7, BCAN, BCCIP, BCL2, BCL2L1, BCL3, BCL6, BCL9L, BDKRB2, BDNF, BEST1, BGLAP, BIN1, BIRC3, BLM, BMI1, BMP10, BMP2, BMP4, BMP6, BMPR1A, BMPR2, BRAF, BRCA1, BRCA2, BRD8, BRINP3, BTK, C10orf90, C1QA, C1QTNF3, C2CD3, C2CD4A, C4B, CACNA1H, CACNB2, CALM2, CAMKK2, CAMSAP1, CAPN3, CAPN6, CARM1, CASP1, CASP3, CASP8, CASQ1, CASR, CAV1, CBFB, CBLC, CBY1, CC2D2A, CCL11, CCL19, CCL2, CCL28, CCL4, CCL5, CCNT1, CCR5, CCR7, CCR9, CCSAP, CCT4, CCT8L2, CD109, CD14, CD160, CD244, CD300A, CD300LF, CD36, CD44, CDC25C, CDC37, CDK13, CDK5R1, CDKL5, CDT1, CEACAM1, CEACAM3, CELF2, CELF4, CEMIP, CENPP, CENPW, CEP192, CEP63, CERS3, CETN3, CFAP418, CFAP43, CFL1, CGAS, CGB2, CHCHD1, CHEK2, CHFR, CHGA, CHP1, CHPF2, CHRNA4, CHRNB1, CHRNB3, CHRND, CHRNE, CHST11, CHTF18, CHUK, CIDEB, CIMAP1A, CITED1, CLASP1, CLASP2, CLDN18, CLEC4C, CLEC9A, CLIC2, CLN8, CMTM2, CNGA2, CNN2, CNOT1, CNP, CNR1, CNR2, CNST, CNTN1, COL3A1, COL4A2, COL6A2, COL8A2, COPRS, COQ3, CORO1A, CORT, COX11, COXFA4, CPEB1, CPLX4, CPN2, CPNE9, CPS1, CPSF7, CPT1A, CPT1B, CR2, CRABP2, CREB1, CREB3L1, CRH, CRHBP, CRHR1, CRHR2, CRK, CRKL, CROT, CRTAM, CRTC1, CRTC2, CRYAB, CRYBA1, CSF1, CSH1, CSK, CSNK2A2, CST4, CTHRC1, CTNNB1, CTNND1, CTSB, CTSC, CX3CL1, CX3CR1, CXCL10, CXCL11, CXCR4, CYBA, CYBB, CYLD, CYP11A1, CYP11B1, CYP19A1, CYP1B1, CYP26B1, CYP2A6, CYP2J2, CYP4A11, CYP51A1, CYRIB, CYSLTR2, DAB2IP, DAG1, DAPK3, DAPL1, DAZ2, DBH, DCHS2, DDB1, DDB2, DDX25, DDX6, DEAF1, DECR2, DEFA1B, DEFB106A, DEFB129, DEGS2, DGKA, DGKQ, DGUOK, DHODH, DHX9, DIO2, DLG5, DLX2, DMRT2, DMRTA1, DMTN, DNAAF4, DNAJC11, DNLZ, DNM1, DNM2, DNMT3L, DOCK8, DONSON, DPYS, DRD1, DRD3, DRD4, DSC2, DSC3, DSCAM, DTX3L, DUOX2, DUS2, DUSP1, DUSP10, DUSP14, DUSP19, DUSP21, DVL1, DVL3, DYRK2, E2F1, E2F7, ECT2, EDN1, EEF1AKMT1, EEF1E1, EEF2, EFHC1, EFNA2, EFNA5, EFNB1, EGF, EGFR, EGLN2, EGR1, EHD1, EHD2, EHD3, EHD4, EIF2AK2, EIF2AK3, EIF2B1, EIF2B3, EIF2B5, EIF4G2, EIF5B, ELN, ELOVL6, ENPP1, EP300, EPGN, EPHA2, EPHA4, EPHB1, EQTN, ERBB2, ERBB4, ERCC1, ERCC3, ERCC6, ERCC8, EREG, ERLEC1, ERN2, ESPL1, ETAA1, ETS1, EXOSC1, EXOSC7, EXOSC8, EZH2, F13B, F2R, FABP1, FANCF, FANCM, FBXL18, FBXL2, FBXO15, FBXO4, FBXO5, FBXW7, FDXACB1, FERMT1, FGA, FGD2, FGD4, FGD5, FGF10, FGF18, FGF2, FGF7, FGF8, FGFR1, FGFR2, FGFR3, FGFRL1, FGG, FGR, FHOD1, FIBP, FIS1, FITM1, FKBP1A, FKBP8, FLNC, FLT3LG, FMN1, FMR1, FNDC3A, FOLR1, FOS, FOXC2, FOXE1, FOXE3, FOXF2, FOXH1, FOXO1, FOXP3, FOXRED2, FPR1, FPR2, FRAS1, FRZB, FSTL4, FUOM, FURIN, FUS, FUT4, FUZ, FXYD2, FZD10, FZD2, FZD4, FZD5, FZD6, FZD8, G0S2, G6PC2, GAD2, GART, GAS1, GAS6, GATA2, GCAT, GCG, GCH1, GDF7, GDNF, GFPT2, GFRA2, GH2, GHRH, GIT1, GJB1, GJB6, GLI2, GLMN, GMFB, GNAI2, GNAQ, GNB1, GNB5, GNL3L, GORAB, GOSR2, GOT1, GPD2, GPER1, GPLD1, GPR35, GPS1, GPX2, GPX4, GRIN1, GRM7, GSDMD, GSK3A, GSK3B, GSN, GSPT2, GUCA1B, GUCY2D, GYS1, H2AC25, H2BC3, H3C7, H4C1, H4C6, HAND1, HAND2, HAO1, HAP1, HAS1, HAS2, HAUS6, HAVCR2, HAX1, HBA1, HDAC1, HDAC2, HDAC4, HECW1, HELB, HEPH, HES5, HEY2, HEYL, HGF, HHEX, HIPK2, HLA-DMA, HLA-DRA, HLA-F, HMGB4, HMGCR, HMOX1, HMX2, HNF4A, HNRNPA0, HNRNPF, HNRNPU, HNRNPUL1, HOXA11, HOXA3, HOXA7, HOXC9, HOXD9, HPGD, HPSE, HRAS, HRH2, HSD17B8, HSF1, HSP90AB1, HSPA1A, HSPA1B, HSPB1, HTR2B, HTT, HUS1B, HYAL1, HYCC2, IAPP, IBTK, ICAM1, ID1, ID2, ID4, IDH1, IDO1, IFI16, IFNA2, IFT52, IFT54, IGFBP1, IGFBP2, IGFBP5, IGL, IHH, IL12B, IL12RB1, IL17F, IL1B, IL1RN, IL23A, IL2RA, IL36A, IL4, IL4R, IL6R, ILK, ING2, INHBB, INO80, INPP5K, INPPL1, INS, IP6K1, IPMK, IQGAP1, IQSEC2, IRAK2, IREB2, IRF1, IRS1, ISL1, ITCH, ITFG2, ITGA2, ITGB8, ITPKB, JAG1, JAG2, JAK2, KALRN, KANK1, KASH5, KCNA5, KCNC2, KCNE1, KDM1A, KIF18B, KIF1B, KIF25, KIFC1, KIT, KITLG, KLHL13, KLHL22, KLHL24, KLK3, KLK8, KNG1, KPNA7, KRT72, LAMA3, LAMB1, LAMB2, LAMP2, LAMP3, LAMTOR4, LARP1, LCE1E, LCE5A, LDB1, LEF1, LEO1, LEP, LEPROT, LGALS3, LGALS9, LGI1, LGMN, LIF, LILRB1, LMCD1, LMOD1, LMTK3, LOC102724971, LOXL3, LPAR1, LPIN1, LRIG2, LRP1, LRP5, LRP6, LRP8, LRPAP1, LSM14A, LTK, LYPLA2, LZTS2, M1AP, MAEA, MAGEA2B, MAN2C1, MAOA, MAP1A, MAP1S, MAP3K2, MAP3K20, MAP4, MAPK1, MAPK11, MAPK14, MAPK15, MAPK8IP2, MAPT, MBL2, MCF2, MCOLN3, ME2, MECP2, MEF2A, MEF2C, MEIOC, MEIS1, MEIS2, MESP1, MET, METAP1, METTL1, METTL15, METTL21C, MIA3, MIEF1, MKS1, MMP14, MMP9, MMRN2, MMS19, MNX1, MORC2, MRNIP, MRPL10, MRPL16, MRPL20, MRPS34, MRPS9, MSH6, MSL3, MSTN, MT-ND1, MT1G, MT3, MTBP, MTCL1, MTNR1B, MTOR, MUC1, MUS81, MVB12A, MYB, MYCBP2, MYD88, MYH9, MYL3, MYO7A, MYOC, MYRF, MYSM1, NANOG, NAPB, NASP, NCBP1, NCBP3, NCK2, NCKAP1, NCKAP1L, NCKAP5, NDC1, NDRG1, NDST1, NDUFB9, NDUFS4, NECTIN3, NEDD4, NEK2, NELL1, NES, NEUROG1, NF2, NFKBID, NFKBIL1, NFYC, NIBAN2, NIPBL, NIPSNAP2, NKX2-5, NKX3-1, NLGN1, NLRP1, NLRP2B, NLRP6, NME7, NME9, NMU, NMUR2, NOG, NOP53, NOS1, NOS1AP, NOS3, NOTCH1, NOTCH3, NOX4, NPEPPS, NPHP1, NPM1, NPNT, NPPA, NPRL2, NR0B2, NR1H2, NR3C1, NR4A2, NR5A2, NR6A1, NRG1, NRK, NTF3, NTRK2, NTRK3, NUDT16, NUMA1, NUP155, NUP42, NUP43, NUP50, NUP93, NUP98, OLFM4, OPA1, OPHN1, OPN3, OPRK1, OPRL1, OR1N1, OR1N2, OR51E1, OR51E2, OR56A4, OR5T1, OR6N1, OR6T1, ORM2, OSM, OSR1, OTOP1, OTUB1, OXSR1, P2RX1, P2RX7, P2RY1, PAEP, PAF1, PAFAH1B1, PAK1, PANK2, PARK7, PARP10, PARP9, PARVB, PBX1, PCM1, PCSK9, PDCD10, PDE2A, PDE3A, PDE4B, PDE8A, PDE9A, PDGFB, PDGFRA, PDGFRB, PDK2, PDX1, PFKFB2, PFN2, PGAM1, PGAP1, PGF, PGLYRP3, PHLDA3, PHLPP2, PI4K2A, PICALM, PIEZO1, PIGP, PIK3C3, PIK3CA, PIK3CD, PIK3R1, PIK3R6, PIM3, PINK1, PIP4K2B, PITPNA, PKD1, PKD2, PKM, PKP4, PLA2G2A, PLA2G7, PLAA, PLAC1, PLAGL1, PLCG2, PLEKHA1, PLEKHG3, PLEKHG4B, PLEKHH2, PLIN5, PLK2, PLS1, PML, POLH, POLL, POLR1H, POLR2H, POLR2J, POLR3E, POLR3F, POMC, PON1, PPARA, PPARD, PPARG, PPFIA2, PPIA, PPM1A, PPP1R15A, PPP1R3F, PPP1R8, PPP6R3, PRDM6, PREX1, PRICKLE1, PRKAB2, PRKAG2, PRKCA, PRKCB, PRKCD, PRKCE, PRKCQ, PRKCZ, PRKD2, PRKDC, PRKN, PRL, PRMT5, PROX1, PSAT1, PSEN1, PSMA3, PSMA5, PSMA6, PSMB10, PSMB4, PSMC1, PSMC3, PSMD13, PSMD2, PSME1, PSME3IP1, PSME4, PTAFR, PTCH1, PTGER3, PTGES2, PTGR3, PTGS2, PTH, PTH1R, PTK2, PTPN11, PTPN22, PTPRC, PTPRD, PTPRO, PTTG1, PYGO1, QTRT1, RAB10, RAB21, RAB23, RAB26, RAB3B, RAB40B, RAB5A, RAB7B, RAC1, RAD21, RAN, RAPGEF2, RARA, RARG, RASGRF1, RBFOX1, RBFOX2, RBM26, RBMXL3, RBPJ, RBPMS, RBX1, RC3H1, RC3H2, RCAN1, RDH10, RDH11, RDH5, RECQL5, RELA, RELL2, RFC3, RFFL, RFX6, RGCC, RGL2, RGN, RHBDD3, RHOA, RHOC, RIN1, RIPK1, RNF180, RNF4, ROCK1, ROMO1, RORB, RPL18A, RPL26, RPL32, RPL38, RPS16, RPS2, RPS27L, RPS3, RPS5, RRAGA, RSF1, RUFY3, RUNX1, RUVBL1, RXFP3, S100A14, S100A8, S1PR1, SAMD8, SAMD9, SAV1, SAXO1, SBF1, SCARB1, SCART1, SCO2, SDC4, SDHAF2, SDK1, SEC23B, SEC61A2, SEMA3D, SEMA4A, SEMA4G, SERPINE2, SERPINF1, SERPINF2, SESN3, SETMAR, SEZ6L, SFRP2, SFSWAP, SGCA, SGK1, SGO2, SGSM3, SH2B1, SH2B2, SH2D1A, SH3GL1, SH3GL3, SHH, SHROOM2, SHROOM3, SIAH2, SIDT2, SIGIRR, SIGLEC16, SIRPA, SIRT1, SIRT2, SIX1, SIX4, SKA1, SKI, SKIC3, SKIL, SKOR1, SLC11A2, SLC15A4, SLC17A7, SLC18A1, SLC18A2, SLC1A1, SLC1A2, SLC1A4, SLC25A2, SLC25A22, SLC25A24, SLC25A38, SLC26A5, SLC30A6, SLC38A10, SLC39A5, SLC51A, SLC5A10, SLC6A19, SLC6A3, SLC6A8, SLC7A10, SLC7A3, SLC9A3, SLITRK5, SLURP1, SLX1A, SLX4, SMAD1, SMAD4, SMAD7, SMDT1, SMG5, SMO, SMPD1, SMPDL3B, SMYD2, SNAI2, SNAPC3, SNCA, SNF8, SNRNP35, SOD1, SOD2, SORT1, SOSTDC1, SOX10, SOX9, SPACA3, SPDYA, SPINK5, SPIRE1, SPPL3, SPTBN4, SRC, SRCIN1, SRI, SRPK2, SRSF9, SSH1, SSH2, ST6GAL1, ST6GALNAC5, STAR, STARD3NL, STARD4, STAT5B, STAT6, STK38L, STMN2, STT3B, STX4, STXBP1, STYXL1, SUN1, SUN2, SUPT16H, SUPT4H1, SUZ12, SWAP70, SYNE3, SYT1, SYT2, TAB2, TADA3, TAF9B, TBC1D17, TBK1, TBP, TBR1, TBX1, TBX15, TBX2, TBXT, TCAF2, TCF7L2, TCTN1, TDG, TDRD9, TENT4B, TERF1, TESC, TESK2, TET2, TFAP2A, TFAP4, TFEB, TFRC, TGFB1, TGFB2, TGFB3, THADA, THBS1, THRA, THRAP3, TICAM1, TIGAR, TIMM13, TIRAP, TKTL1, TLN1, TLR4, TLR8, TLR9, TMBIM6, TMC8, TMED3, TMEFF2, TMEM106B, TMEM14A, TMF1, TMOD3, TMPRSS3, TMX3, TNF, TNFRSF10B, TNFRSF10C, TNFRSF11A, TNFRSF13C, TNFRSF14, TNFSF4, TNKS, TNNI1, TNRC6A, TOGARAM1, TOR1A, TP53BP1, TP63, TPR, TRAPPC10, TRAPPC6A, TREM2, TRIM25, TRIM26, TRIM68, TRIM71, TRIM9, TRMT10C, TRPC6, TRPV1, TSC1, TSG101, TSHB, TSKS, TSPAN8, TTN, TUT4, TXN2, TYROBP, TYSND1, TYW1B, UBASH3B, UBXN2B, UCN, UGT1A10, UGT2A1, UPP2, UQCC1, USP16, USP25, USP47, USP50, UTP25, VAMP1, VAMP3, VAMP7, VANGL2, VAV2, VAX1, VCAM1, VDAC1, VEGFA, VIL1, VPS8, VSIR, VTN, WAS, WDR48, WDR81, WNK1, WNK4, WNT1, WNT10B, WNT11, WNT2, WNT3A, WNT4, WNT5A, WNT6, WNT7B, XCL1, XIRP1, XPA, XRN1, YWHAQ, YY1, ZBTB7A, ZBTB7B, ZDHHC22, ZEB2, ZFP36, ZGPAT, ZMIZ1, ZMYND8, ZNF16, ZNF423, ZNF430, ZNF675, ZNF830, ZP3
Column: bt-30-1-98-supple2.xlsx-GO_BP-Unnamed_77

Paper: PMC8724844 (part 41 of 138)
